Paper: PMC9672669
Gene lists read by software from the paper's tables and supplementary files (Rummagene). Names were converted to human gene symbols, whatever the organism studied; row order is not kept.

Column: Table_1.xlsx-Sheet1-driver_369
Caption: 369 ferroptosis drivers, 348 ferroptosis suppressors, 11 ferroptosis markers and 116 unclassified genes ( **Supplementary Table 1**)  Click here for additional data file
Genes (235): ABCC1 ACADSB ACO1 ACSF2 ACSL1 ACSL4 ACVR1B ADAM23 AEBP2 AGPAT3 AGPS ALOX12 ALOX12B ALOX15 ALOX15B ALOX5 ALOXE3 AMN ANO6 AQP3 AQP5 AQP8 ATF3 ATF4 ATG13 ATG16L1 ATG3 ATG4D ATG5 ATG7 ATM ATP5MC3 BACH1 BAP1 BECN1 BID BRD7 BRPF1 CARS1 CCDC6 CD82 CDCA3 CDKN2A CDO1 CFL1 CGAS CHAC1 CHP1 CIRBP CLTRN COX4I2 CPEB1 CS CTSB CYB5R1 CYBB CYGB CYP4F8 DCAF7 DDR2 DLD DNAJB6 DPEP1 DPP4 DUOX1 DUOX2 EGFR EGLN2 EGR1 ELAVL1 ELOVL5 EMC2 EPAS1 FADS1 FADS2 FAR1 FBXW7 FLT3 FOXO4 G6PD GABARAPL1 GABARAPL2 GJA1 GLS2 GOT1 GPAT4 GRIA3 GSK3B GSTZ1 HDDC3 HIF1A HILPDA HMGB1 HMOX1 HRAS IDH1 IDO1 IFNA1 IFNA10 IFNA13 IFNA14 IFNA16 IFNA17 IFNA2 IFNA21 IFNA4 IFNA5 IFNA6 IFNA7 IFNA8 IFNG IL1B IL6 INTS2 IREB2 KDM5A KDM5C KDM6B KEAP1 KLF2 KMT2D KRAS LCE2C LGMN LIFR LIG3 LONP1 LPCAT3 LPIN1 LYRM1 MAP1LC3A MAP3K11 MAP3K14 MAPK1 MAPK14 MAPK3 MAPK8 MAPK9 MDM2 MDM4 METTL14 MFN2 MIB1 MIB2 MICU1 MIOX MLLT1 MMD MTCH1 MTDH MYB MYCN NCOA4 NDRG1 NOX1 NOX3 NOX4 NOX5 NR1D1 NR1D2 NRAS OSBPL9 PANX1 PAQR3 PEBP1 PEX10 PEX12 PEX2 PEX3 PEX6 PGD PGRMC1 PHF21A PHKG2 PIEZO1 PIK3CA POM121L12 POR PPARG PRKAA1 PRKAA2 PRKCA PTEN PTPN6 QSOX1 RPL8 SAT1 SCP2 SELENOI SIRT1 SIRT3 SLC11A2 SLC1A5 SLC25A28 SLC38A1 SLC39A14 SLC39A7 SLC7A11 SMAD7 SMG9 SMPD1 SNCA SNX4 SNX5 SOCS1 STING1 TBK1 TF TFR2 TFRC TGFB1 TGFBR1 TIMM9 TIMP1 TLR4 TNFAIP3 TOR2A TP53 TRIM21 TRIM26 TRIM46 TSC1 TTPA ULK1 ULK2 USP11 USP7 VDAC2 WIPI1 WIPI2 WWTR1 YAP1 YTHDC2 YY1AP1 ZEB1

Column: Table_1.xlsx-Sheet1-suppressor_348
Caption: 369 ferroptosis drivers, 348 ferroptosis suppressors, 11 ferroptosis markers and 116 unclassified genes ( **Supplementary Table 1**)  Click here for additional data file
Genes (196): ABCC5 ABHD12 ACOT1 ACSL3 ADAMTS13 ADIPOQ AHCY AIFM2 AKR1C1 AKR1C2 AKR1C3 AKT1S1 ALDH3A2 AR ARF6 ASAH2 ATF2 ATF4 BCAT2 BEX1 BMAL1 BRD2 BRD3 BRD4 BRDT CA9 CAMKK2 CAV1 CBS CD44 CDC25A CDH1 CDKN1A CHMP1A CHMP5 CHMP6 CISD1 CISD2 CISD3 COPZ1 CP CREB1 CREB3 CREB5 DAZAP1 DECR1 DHODH ECH1 ENO3 ENPP2 ETV4 EZH2 FABP4 FADS2 FANCD2 FGF21 FH FNDC5 FTH1 FTL FTMT FURIN FXN FZD7 G6PD GALNT14 GCH1 GCLC GDF15 GLRX5 GOT1 GPX4 GSTM1 HCAR1 HELLS HIF1A HMOX1 HSF1 HSPA5 HSPB1 IDH2 IL6 ISCU JUN KDM3B KDM4A KIF20A KLHDC3 LAMP2 LCN2 MAPKAP1 MARCHF5 MEF2C MGST1 MLST8 MPC1 MS4A15 MT1G MTF1 MTOR MUC1 NCOA3 NEDD4 NEDD4L NF2 NFE2L2 NFS1 NOS2 NQO1 NR4A1 NR5A2 NT5DC2 NUPR1 OTUB1 P4HB PANX2 PARK7 PARP1 PARP10 PARP11 PARP12 PARP14 PARP15 PARP16 PARP2 PARP3 PARP4 PARP6 PARP8 PARP9 PDK4 PDSS2 PEDS1 PIK3CA PIR PLA2G6 PLIN2 PML PPARA PPARD PPP1R13L PRDX1 PRDX6 PRKAA2 PROK2 PROM2 PRR5 PTPN18 RARRES2 RB1 RBMS1 RELA RICTOR RPTOR RRM2 SCD SENP1 SESN2 SIAH2 SIRT1 SIRT2 SIRT3 SIRT6 SLC16A1 SLC3A2 SLC40A1 SLC7A11 SMPD1 SOX2 SQSTM1 SRC SREBF1 SREBF2 SRSF9 STAT3 STK11 SUV39H1 TERT TF TFAM TFAP2A TFRC TMBIM4 TMSB4X TMSB4Y TP53 TP63 TRIB2 TXN TYRO3 USP11 USP35 VCP VDAC2 VDR ZFP36

Column: Table_1.xlsx-Sheet1-marker_11
Caption: 369 ferroptosis drivers, 348 ferroptosis suppressors, 11 ferroptosis markers and 116 unclassified genes ( **Supplementary Table 1**)  Click here for additional data file
Genes (9): CHAC1 FTH1 GPX4 HSPB1 NFE2L2 PTGS2 SLC40A1 TF TFRC

Column: Table_1.xlsx-Sheet1-unclassified_116
Caption: 369 ferroptosis drivers, 348 ferroptosis suppressors, 11 ferroptosis markers and 116 unclassified genes ( **Supplementary Table 1**)  Click here for additional data file
Genes (103): ACSF2 AGPAT3 ALB ALOX12 ALOX15 ALOX5 ANGPTL7 ARRDC3 ASNS ATF3 ATF4 ATP5MC3 ATP6V1G2 AURKA BNIP3 CAPG CBR1 CBS CEBPG CXCL2 DDIT3 DDIT4 DRD4 DRD5 DUSP1 EIF2AK4 EIF2S1 ELAVL1 FTH1 FTL GABPB1 GDF15 GPT2 GPX2 GPX4 HAMP HAVCR1 HBA1 HERPUD1 HIC1 HMGB1 HMOX1 HNF4A HSD17B11 IL33 IL6 IREB2 JDP2 KLHL24 LRRFIP1 LURAP1L MAFG MAP3K5 MAPK14 MMP13 MT3 NCF2 NFE2L2 NGB NNMT NOS2 OXSR1 PCK2 PLIN4 PRDX1 PSAT1 RELA RGS4 RIPK1 RPL8 RRM2 SELENOS SESN2 SETD1B SLC1A4 SLC2A1 SLC2A12 SLC2A14 SLC2A3 SLC2A6 SLC2A8 SLC3A2 SLC7A11 SLC7A5 SP1 SRXN1 STEAP3 STMN1 TF TFAP2C TFRC TRIB3 TSC22D3 TUBE1 TXNIP TXNRD1 UBC VEGFA VLDLR XBP1 YWHAE ZFP69B ZNF419

Column: Table_1.xlsx-Sheet1-FRGs_567
Caption: 369 ferroptosis drivers, 348 ferroptosis suppressors, 11 ferroptosis markers and 116 unclassified genes ( **Supplementary Table 1**)  Click here for additional data file
Genes (487): ABCC1 ABCC5 ABHD12 ACADSB ACO1 ACOT1 ACSF2 ACSL1 ACSL3 ACSL4 ACVR1B ADAM23 ADAMTS13 ADIPOQ AEBP2 AGPAT3 AGPS AHCY AIFM2 AKR1C1 AKR1C2 AKR1C3 AKT1S1 ALB ALDH3A2 ALOX12 ALOX12B ALOX15 ALOX15B ALOX5 ALOXE3 AMN ANGPTL7 ANO6 AQP3 AQP5 AQP8 AR ARF6 ARRDC3 ASAH2 ASNS ATF2 ATF3 ATF4 ATG13 ATG16L1 ATG3 ATG4D ATG5 ATG7 ATM ATP5MC3 ATP6V1G2 AURKA BACH1 BAP1 BCAT2 BECN1 BEX1 BID BMAL1 BNIP3 BRD2 BRD3 BRD4 BRD7 BRDT BRPF1 CA9 CAMKK2 CAPG CARS1 CAV1 CBR1 CBS CCDC6 CD44 CD82 CDC25A CDCA3 CDH1 CDKN1A CDKN2A CDO1 CEBPG CFL1 CGAS CHAC1 CHMP1A CHMP5 CHMP6 CHP1 CIRBP CISD1 CISD2 CISD3 CLTRN COPZ1 COX4I2 CP CPEB1 CREB1 CREB3 CREB5 CS CTSB CXCL2 CYB5R1 CYBB CYGB CYP4F8 DAZAP1 DCAF7 DDIT3 DDIT4 DDR2 DECR1 DHODH DLD DNAJB6 DPEP1 DPP4 DRD4 DRD5 DUOX1 DUOX2 DUSP1 ECH1 EGFR EGLN2 EGR1 EIF2AK4 EIF2S1 ELAVL1 ELOVL5 EMC2 ENO3 ENPP2 EPAS1 ETV4 EZH2 FABP4 FADS1 FADS2 FANCD2 FAR1 FBXW7 FGF21 FH FLT3 FNDC5 FOXO4 FTH1 FTL FTMT FURIN FXN FZD7 G6PD GABARAPL1 GABARAPL2 GABPB1 GALNT14 GCH1 GCLC GDF15 GJA1 GLRX5 GLS2 GOT1 GPAT4 GPT2 GPX2 GPX4 GRIA3 GSK3B GSTM1 GSTZ1 HAMP HAVCR1 HBA1 HCAR1 HDDC3 HELLS HERPUD1 HIC1 HIF1A HILPDA HMGB1 HMOX1 HNF4A HRAS HSD17B11 HSF1 HSPA5 HSPB1 IDH1 IDH2 IDO1 IFNA1 IFNA10 IFNA13 IFNA14 IFNA16 IFNA17 IFNA2 IFNA21 IFNA4 IFNA5 IFNA6 IFNA7 IFNA8 IFNG IL1B IL33 IL6 INTS2 IREB2 ISCU JDP2 JUN KDM3B KDM4A KDM5A KDM5C KDM6B KEAP1 KIF20A KLF2 KLHDC3 KLHL24 KMT2D KRAS LAMP2 LCE2C LCN2 LGMN LIFR LIG3 LONP1 LPCAT3 LPIN1 LRRFIP1 LURAP1L LYRM1 MAFG MAP1LC3A MAP3K11 MAP3K14 MAP3K5 MAPK1 MAPK14 MAPK3 MAPK8 MAPK9 MAPKAP1 MARCHF5 MDM2 MDM4 MEF2C METTL14 MFN2 MGST1 MIB1 MIB2 MICU1 MIOX MLLT1 MLST8 MMD MMP13 MPC1 MS4A15 MT1G MT3 MTCH1 MTDH MTF1 MTOR MUC1 MYB MYCN NCF2 NCOA3 NCOA4 NDRG1 NEDD4 NEDD4L NF2 NFE2L2 NFS1 NGB NNMT NOS2 NOX1 NOX3 NOX4 NOX5 NQO1 NR1D1 NR1D2 NR4A1 NR5A2 NRAS NT5DC2 NUPR1 OSBPL9 OTUB1 OXSR1 P4HB PANX1 PANX2 PAQR3 PARK7 PARP1 PARP10 PARP11 PARP12 PARP14 PARP15 PARP16 PARP2 PARP3 PARP4 PARP6 PARP8 PARP9 PCK2 PDK4 PDSS2 PEBP1 PEDS1 PEX10 PEX12 PEX2 PEX3 PEX6 PGD PGRMC1 PHF21A PHKG2 PIEZO1 PIK3CA PIR PLA2G6 PLIN2 PLIN4 PML POM121L12 POR PPARA PPARD PPARG PPP1R13L PRDX1 PRDX6 PRKAA1 PRKAA2 PRKCA PROK2 PROM2 PRR5 PSAT1 PTEN PTGS2 PTPN18 PTPN6 QSOX1 RARRES2 RB1 RBMS1 RELA RGS4 RICTOR RIPK1 RPL8 RPTOR RRM2 SAT1 SCD SCP2 SELENOI SELENOS SENP1 SESN2 SETD1B SIAH2 SIRT1 SIRT2 SIRT3 SIRT6 SLC11A2 SLC16A1 SLC1A4 SLC1A5 SLC25A28 SLC2A1 SLC2A12 SLC2A14 SLC2A3 SLC2A6 SLC2A8 SLC38A1 SLC39A14 SLC39A7 SLC3A2 SLC40A1 SLC7A11 SLC7A5 SMAD7 SMG9 SMPD1 SNCA SNX4 SNX5 SOCS1 SOX2 SP1 SQSTM1 SRC SREBF1 SREBF2 SRSF9 SRXN1 STAT3 STEAP3 STING1 STK11 STMN1 SUV39H1 TBK1 TERT TF TFAM TFAP2A TFAP2C TFR2 TFRC TGFB1 TGFBR1 TIMM9 TIMP1 TLR4 TMBIM4 TMSB4X TMSB4Y TNFAIP3 TOR2A TP53 TP63 TRIB2 TRIB3 TRIM21 TRIM26 TRIM46 TSC1 TSC22D3 TTPA TUBE1 TXN TXNIP TXNRD1 TYRO3 UBC ULK1 ULK2 USP11 USP35 USP7 VCP VDAC2 VDR VEGFA VLDLR WIPI1 WIPI2 WWTR1 XBP1 YAP1 YTHDC2 YWHAE YY1AP1 ZEB1 ZFP36 ZFP69B ZNF419
